Source: Rummagene, which extracts columns of genes from supplementary tables. Genes are given as human symbols even where the study used another organism, and not in the table's order.

Genes (8): HUWE1 GAPDH EXOC8 ACTB DDX17 PPP1R15B TPT1 RPL37A
Column: ijms-18-01709.nxml--Gene_Symbol
Caption: gene in the two subsets and the absolute rank difference between them were tabulated (**Table 4**)  Ranking of stability values calculated by the respective software in the two sets of samples.1Rank in Set #1ACTBDDX17EXOC8GAPDHPPP1R15BTPT1Total

Genes (6): DDX17 TPT1 PPP1R15B GAPDH EXOC8 ACTB
Column: ijms-18-01709.nxml--Gene

Paper: PMC5578099
